Paper: PMC12026197
Source: Rummagene, which extracts columns of genes from supplementary tables. Genes are given as human symbols even where the study used another organism, and not in the table's order.

Column: cancers-17-01302.nxml-Table_2-CAR_Target
Genes (5): CD22, CD276, ERBB2, GPC3, KLRK1
